Paper: PMC8938904 (part 1 of 4)
Source: Rummagene, which extracts columns of genes from supplementary tables. Genes are given as human symbols even where the study used another organism, and not in the table's order.

Column: NIHMS1772547-supplement-Table_S12.xlsx-acinar-gene
Caption: Table S12: Differential gene list between T1D cells (positive fold change (FC)) and AAB+ cells (negative FC) using pseudobulk strategy. Column gene represents NCBI official gene symbol, logFC is log-fold-change, pval is abbreviated p-value (i.e., p-value uncorrected), and FDR is benjamini-hochberg false discovery rate (i.e., p-value corrected)
Genes (1208): A1CF, A2M, ABCA1, ABCA2, ABCG1, ABHD17A, ABTB3, ACAT2, ACHE, ACKR3, ACTN1, ACTR3, ACY3, ADAMTS1, ADGRL2, ADH1C, ADI1, ADSL, AGAP3, AGFG2, AGO4, AGTR1, AIF1L, AK2, AK6, AKR1B10, AKR1C1, AKR1C2, AKR7A3, ALDH1A3, ALDOA, ALG8, AMDHD2, AMIGO1, AMMECR1, AMN1, AMOTL2, ANG, ANGPTL4, ANKRD16, ANKRD26, ANKRD36C, ANKRD62, ANO8, ANXA10, ANXA2, ANXA4, AP1G2, AP4M1, AP4S1, APBA2, APCS, APOBEC2, APOC1, APOD, APOH, APOL2, APOL6, APOO, ARHGAP21, ARHGAP28, ARHGAP29, ARHGAP39, ARHGDIB, ARHGEF37, ARL15, ARL4C, ARLN, ARMC6, ARMCX3, ARPC1B, ASCL5, ASS1, ATAD3C, ATAT1, ATP10D, ATP5MC2, ATP6V1C1, ATP6V1D, ATP7A, AUTS2, AXIN2, B2M, B3GAT2, BACE1, BACE2, BACH1, BAMBI, BBS4, BBS5, BBS7, BCL2L15, BCL7C, BCOR, BDKRB2, BEND5, BEND7, BEX1, BFSP1, BGN, BHLHE41, BIRC3, BKGD, BLVRB, BOC, BOD1L1, BORCS5, BORCS8, BRCA2, BRD1, BRSK2, BSN, BTBD6, BTC, BTN3A2, C14orf119, C14orf132, C17orf113, C1GALT1C1, C1R, C1S, C2CD4B, C2orf76, C4BPA, C4BPB, C4orf33, C7, C9orf152, CADPS2, CALY, CAMK2N2, CAMKK1, CAMKMT, CAPZA1, CARHSP1, CASP4, CASTOR2, CATSPERB, CBR4, CBX4, CCDC120, CCDC167, CCDC17, CCDC91, CCK, CCKBR, CCL2, CCL20, CCL28, CCL3, CCSAP, CCT6B, CD47, CD68, CD81, CDAN1, CDC25A, CDC26, CDC42EP2, CDC6, CDH15, CDK2AP1, CDK2AP2, CDK5R1, CDK5RAP2, CDKN1C, CEACAM6, CEL, CELA2A, CELA2B, CELA3A, CELA3B, CEP250, CEP295, CEP41, CEP57L1, CFAP221, CFAP263, CFAP90, CFB, CGREF1, CHAC2, CHCHD7, CHD2, CHD8, CHDH, CHKB, CHM, CHMP4A, CHRDL2, CHURC1, CIAO2A, CISD1, CITED4, CLDN2, CLGN, CLPS, CNNM4, COA3, COA4, COBL, COCH, COL1A1, COL1A2, COL3A1, COL4A1, COL4A2, COL6A3, COMMD10, COMT, COPG2, CORO1B, COX15, COX17, COX20, COX7A2, COXFA4L2, COXFA4L3, CP, CPA1, CPA4, CPB1, CPPED1, CPT2, CPVL, CRAT, CRB3, CREB3, CREB3L4, CREBBP, CREBRF, CREBZF, CRIPT, CRP, CRY2, CRYZ, CSNK1E, CSNK1G2, CSNK2A2, CSTB, CSTF2, CTDSPL, CTRC, CTRL, CTSS, CXCL1, CXCL17, CXCL2, CXCL3, CXCL8, CYB561D2, CYB5B, CYP1A1, CYP2E1, CYP3A4, CYP46A1, CYP51A1, DBI, DBNDD1, DBP, DCLK2, DCN, DDAH2, DDIT4, DDX17, DDX39A, DDX42, DDX47, DDX60, DEFB4A, DENND2D, DENND3, DEPP1, DESI1, DEUP1, DGCR8, DHCR24, DHCR7, DIRAS1, DIXDC1, DNAJA1, DNAJA4, DNAJB5, DNAJC12, DNAJC17, DNASE1, DNM1, DOCK9, DPH6, DPYD, DSP, DSTYK, DTWD2, DUOX1, DUOX2, DUOXA2, DUS1L, DUSP23, DUSP26, DUSP8, DYNC1I2, DYNC2H1, DYNLL1, DYRK1B, DYRK2, DZIP3, E2F3, EARS2, EBP, ECH1, EFNA4, EHD2, EIF3C, EIF4A1, EIF4E2, ELMO2, ELOVL6, EMC2, EMID1, ENC1, ENO1, ENPP1, ENTPD3, ENTPD5, EPB41L1, EPHB3, EPHB6, EPO, EPSTI1, ERAP1, ERAP2, ERCC8, ERG28, ERGIC2, ERO1A, ETFA, ETNK2, ETV7, EXOSC3, F8A1, FADS1, FADS2, FAM111A, FAM117B, FAM149A, FAM167A, FAM171B, FAM181B, FAM184B, FAM81B, FANCL, FARS2, FARSA, FASTKD1, FBRSL1, FBXO10, FBXO32, FBXO8, FCMR, FDFT1, FDPS, FGA, FGFBP1, FGG, FGL1, FHDC1, FKBP1A, FLRT2, FLT3LG, FNIP2, FOXA1, FOXA3, FOXC1, FOXO1, FOXP2, FOXQ1, FPGT, FRAT1, FST, FSTL3, FTL, FXYD3, FXYD5, FZD4, G0S2, G6PD, GAB2, GALK2, GALNT17, GALNT6, GAPDH, GATAD1, GBE1, GBP2, GCKR, GEMIN8, GFRA1, GGT1, GIN1, GJB1, GK, GLA, GLCCI1, GLUL, GMEB2, GMPPA, GMPPB, GNAS, GOLGB1, GOLM1, GOLPH3L, GPAM, GPC3, GPD2, GPHA2, GPR146, GPR63, GPRASP1, GPRASP3, GPSM1, GPX2, GRHL2, GRK2, GRTP1, GSC, GSDMD, GSE1, GSTA1, GSTA2, GSTZ1, GTF3C1, GTF3C4, GXYLT2, GYS1, H1-4, H4C8, HAMP, HAPLN3, HARS2, HAUS7, HDGFL3, HDHD2, HDHD3, HECA, HEMK1, HERC4, HEYL, HHIP, HILPDA, HIPK2, HK2, HLA-B, HLA-C, HLA-DMA, HLA-F, HLA-G, HLF, HMGCR, HMGCS1, HNF4G, HNMT, HNRNPA1, HNRNPA1L2, HNRNPA1L3, HOOK2, HRK, HSD17B11, HSD17B4, HSD17B7, HSPA6, HSPA8, HTR3A, HTT, HYAL2, HYPK, ICAM1, ICOSLG, ID1, ID2, ID4, IDH1, IDI1, IFI16, IFI27, IFI35, IFI44, IFIT2, IFIT3, IFITM2, IFITM3, IFNLR1, IFT172, IFT25, IFT54, IFTAP, IGFBP4, IGFBP6, IGSF9, IL15, IL18, IL18BP, IL32, INO80B, INO80C, INPP4B, INS, INSIG1, INTS13, INTS7, IQCC, IQCN, IRF7, IRS2, IRX5, ISG20, ISYNA1, ITGB3BP, ITGB6, ITPRIP, IVNS1ABP, JCAD, JMY, JOSD2, JPT1, JUND, KANK4, KAT6B, KCNE1, KCNN2, KCNQ3, KCTD2, KDM5B, KGD4, KIAA2013, KIF3B, KIF5C, KIFBP, KLF15, KLF2, KLF9, KLHL15, KLHL24, KLK1, KMT2A, KMT2B, KRT19, KRT80, KRT86, KRTCAP2, KRTCAP3, KYAT3, L3MBTL4, LACC1, LACTB2, LAMB1, LAMB3, LAMTOR5, LASP1NB, LBH, LBP, LDAH, LDHA, LENG1, LENG8, LGALS9, LIF, LINGO1, LMAN2, LMBRD2, LMNTD2, LMO7, LMTK2, LNP1, LOC102724023, LRAT, LRG1, LRP3, LRRC2, LRRC8E, LSM5, LSS, LTB, LTBP1, LTF, LUM, LY6E, LY96, LYPD1, LYPD6B, LYPLAL1, LYZ, LZTS2, LZTS3, MACC1, MAF, MAFK, MAGOHB, MAML3, MAN1C1, MAPK8IP2, MARCHF9, MAT1A, MAT2A, MB21D2, MCAM, MCM2, MCTS1, MDK, MED11, MED21, MED31, MEF2D, MEST, METAP1D, METRN, METRNL, METTL15, MEX3C, MFSD1, MGP, MGST1, MGST2, MIB2, MICA, MICAL1, MICAL3, MICOS10, MID1, MIEF2, MITD1, MKNK2, MLPH, MMAA, MMAB, MMP2, MMS22L, MNX1, MOB3A, MOSPD2, MPP2, MPRIP, MPV17, MPZL2, MRPL27, MRPL32, MRPL52, MRPL53, MRPS14, MRPS28, MSC, MSMO1, MSN, MT-ATP6, MT-ATP8, MT-CO2, MT-CO3, MT-CYB, MT-ND1, MT-ND2, MT-ND3, MT-ND4L, MT-ND5, MT1F, MT1H, MT1M, MTERF2, MTFP1, MTG1, MTHFS, MTMR11, MUC3A, MXD4, MXRA5, MXRA7, MYBL2, MYH9, MYL9, MYLIP, MYO5A, N4BP1, NAGA, NAGK, NAMPT, NAPRT, NCS1, NDUFA3, NDUFAF3, NDUFB1, NDUFB3, NDUFB5, NDUFV2, NEDD4L, NELFB, NET1, NEU1, NEXN, NFATC1, NFKBIA, NIPBL, NIT1, NKAIN1, NKX6-1, NME2, NME7, NMI, NNMT, NOC3L, NOL12, NPAS1, NPC2, NPEPL1, NQO1, NR0B2, NR1D1, NR1D2, NR2F1, NR4A2, NR5A2, NRARP, NTN4, NTNG2, NTRK2, NUAK1, NUP62CL, OAZ3, OBSCN, OLFM4, OLFML2A, OMA1, OPN3, ORMDL2, ORMDL3, OST4, OSTC, OSTF1, OVGP1, P2RX1, P2RY11, P4HA1, PALD1, PANK4, PAPSS2, PAQR4, PARP9, PCDHB14, PCDHB16, PCDHB2, PCDHB4, PCMTD2, PCOLCE, PDE4A, PDE9A, PDGFA, PDHB, PDLIM7, PDZRN3, PER1, PER2, PER3, PFKFB3, PGAM1, PGCKA1, PGD, PGK1, PGM1, PHACTR2, PHF13, PHF14, PHF21A, PHF5A, PHLDA3, PHLDB2, PHOSPHO2, PHYHIPL, PIGF, PIGQ, PIGU, PIK3CD, PIK3IP1, PIN4, PKDCC, PKM, PLA2G1B, PLAAT4, PLAU, PLCD3, PLCG1, PLEKHA8, PLEKHH2, PLEKHM3, PLOD2, PLP2, PLSCR1, PLVAP, PLXND1, PM20D1, PNLIP, PNLIPRP1, POC1B, POLI, POLR2A, POPDC3, PPIA, PPIC, PPIL3, PPP1R11, PPP1R1A, PPP1R26, PPP1R3C, PPP6R1, PRDX1, PRICKLE1, PRICKLE2, PRKAR2B, PRMT2, PROCR, PROS1, PROSER2, PRPS2, PRR15L, PRSS1, PRSS22, PRSS23, PRSS3, PSENEN, PSMA2, PSMA3, PSMA4, PSMA5, PSMA6, PSMB8, PSMB9, PSMC6, PSME1, PSME2, PSPH, PTCH2, PTGR1, PTP4A3, PTPN2, PTPRG, PTPRH, PTPRJ, PTPRN2, PTPRU, PTS, PUDP, PUS7L, RAB10, RAB11FIP1, RAB12, RAB24, RAB28, RAB39B, RAB3C, RABL3, RAPGEF1, RAPGEF2, RARRES1, RASSF5, RASSF6, RB1CC1, RBKS, RBM33, RBM43, RBM4B, RBM7, RBPJL, RBX1, RCAN1, RCAN3, RESF1, RHOBTB1, RHOU, RIOK3, RIPK3, RIPK4, RLF, RNASE1, RND1, RNF122, RNF125, RNF146, RNF170, RNF181, RNF208, RNF213, RNF216, RNF34, RNF38, RNF5, ROMO1, RORA, RPA3, RPE, RPL13A, RPL31, RPL3L, RPL7, RPP30, RPS10, RPS20, RRP15, RRP36, S100A11, S1PR2, SAA1, SAMD13, SAMD9, SAMHD1, SAP25, SAP30L, SARS2, SASH1, SAT1, SBK1, SCAMP5, SCD, SCG3, SCG5, SCN9A, SCRIB, SCX, SDHAF4, SDHC, SDK1, SEC16B, SEC61G, SECTM1, SELENOM, SEM1, SEMA5A, SERPINA3, SERPINB1, SERPINF2, SERPING1, SERTAD2, SESN1, SESN2, SETD2, SFMBT2, SFN, SFT2D1, SGK2, SGSM3, SH3BP2, SH3D19, SHISAL2B, SIDT2, SIK3, SIPA1L2, SIRPA, SKA2, SKAP1, SKAP2, SLC16A12, SLC18B1, SLC1A2, SLC22A17, SLC22A31, SLC25A21, SLC25A36, SLC25A53, SLC2A13, SLC2A4RG, SLC33A1, SLC35B3, SLC35D4, SLC38A3, SLC39A14, SLC41A2, SLC43A2, SLC44A4, SLC5A3, SLC66A2, SLC8A2, SLK, SLPI, SMCHD1, SMIM22, SMIM30, SMIM31, SMN1, SMO, SMUG1, SNAPC3, SNRK, SNRPG, SNX1, SNX10, SNX30, SNX33, SNX7, SOAT1, SOD2, SOS2, SOWAHA, SOX12, SP110, SP140L, SPAG16, SPAG9, SPARC, SPCS2, SPEN, SPESP1, SPIRE1, SPON2, SPP1, SPRYD4, SPTBN1, SPTLC3, SQLE, SRSF1, SSBP1, SSH1, SSPN, STAP2, STAT1, STEAP2, STEAP4, STK3, STK38, STRADB, STS, STX19, STX7, SUOX, SYCN, SYNE1, SYNPO, SYTL4, TAC1, TADA2B, TAF1A, TAF4B, TALDO1, TAP1, TAP2, TAPBP, TAPBPL, TAPT1, TAX1BP3, TBC1D15, TBC1D8B, TBCA, TC2N, TCAIM, TCFL5, TCIM, TCP11L2, TEF, TESK1, TET1, TFB1M, TFDP2, TGFBRAP1, TGM2, THAP6, THG1L, TIGD5, TIMM17B, TIMP1, TIMP2, TIPARP, TLE3, TLK2, TM2D1, TMA16, TMBIM4, TMC5, TMCO1, TMEM107, TMEM121, TMEM126B, TMEM135, TMEM141, TMEM165, TMEM201, TMEM218, TMEM234, TMEM256, TMEM268, TMEM39B, TMEM45B, TMEM53, TMEM69, TMLHE, TMPRSS9, TMSB10, TMSB4X, TMTC2, TMX1, TNFAIP2, TNFRSF14, TNFSF10, TNFSF14, TONSL, TP53, TPCN1, TPI1, TPPP, TRAK1, TRIB2, TRIB3, TRIM47, TRIM5, TRIM69, TRMT11, TRMT13, TRPT1, TSHZ1, TSHZ3, TSPAN15, TSPAN31, TTC33, TTC39A, TTC39B, TTYH2, TUBA1B, TUBB, TVP23B, TWF2, TXNIP, UBALD2, UBD, UBE2L6, UBXN7, UGDH, UGP2, ULBP2, ULK1, UMAD1, UMPS, UNC5B, UNC5CL, UPF1, UQCC2, USP2, USP27X, USP32, USP36, USP51, USP7, VPS37D, VPS39, VTN, VWA1, WASF3, WDR7, WDR77, WEE1, WIPI2, WNK2, WNT3, WNT5A, WNT9A, WWC3, XRCC4, ZBED1, ZBTB1, ZBTB10, ZBTB24, ZC3HC1, ZDBF2, ZDHHC13, ZER1, ZFP36, ZFP36L2, ZFPM1, ZG16, ZKSCAN2, ZMYND15, ZNF160, ZNF189, ZNF212, ZNF213, ZNF217, ZNF286A, ZNF319, ZNF331, ZNF362, ZNF395, ZNF396, ZNF423, ZNF436, ZNF446, ZNF485, ZNF487, ZNF503, ZNF507, ZNF554, ZNF555, ZNF570, ZNF576, ZNF606, ZNF608, ZNF699, ZNF711, ZNF714, ZNF749, ZNF766, ZNF777, ZNF780A, ZNF8, ZNF805, ZNF853, ZRANB1

Column: NIHMS1772547-supplement-Table_S12.xlsx-alpha-gene
Genes (1034): ABCA1, ABCA2, ABCG1, ABHD17A, ABHD8, ABL1, ACBD3, ACBD5, ACE, ACP2, ACTL6A, ADNP2, ADSL, AFF4, AGAP3, AGFG2, AGT, AHCTF1, AKAP8, ALAD, ALDH1L2, ALDOA, ALG12, ALG8, ALPK3, ALYREF, AMH, AMN1, ANKHD1, ANKRD13A, ANKRD13D, ANKRD16, ANXA4, APC, APOBEC3G, APOH, APOL6, ARCN1, ARHGAP21, ARHGAP5, ARHGEF1, ARHGEF4, ARHGEF5, ARID1B, ARL6, ARL8A, ARMC7, ARMCX2, ARMH3, ARPC1B, ARRDC1, ATAD5, ATF1, ATF5, ATG10, ATG14, ATG2B, ATMIN, ATP6V1D, ATXN7L3, B2M, B4GALNT3, B9D1, BABAM1, BACE1, BCAT2, BCL2L11, BCL7C, BCL9L, BEND5, BET1, BICDL1, BICRA, BIRC3, BLTP1, BLTP3A, BOD1L1, BORCS8, BRD1, BRF2, BSCL2, BTAF1, BTBD1, BTBD6, BYSL, C10orf143, C11orf98, C17orf75, C1QL1, C1orf162, C2orf76, C3, C3orf52, C5orf63, CA8, CALY, CAMK2N1, CAMK2N2, CAMKK1, CAMKMT, CAMSAP1, CAMSAP2, CAMSAP3, CAND2, CAPN7, CASP4, CAV2, CBR1, CBX4, CCDC149, CCDC6, CCDC71, CCDC8, CCDC85C, CCDC90B, CCL2, CCNY, CCZ1B, CD24, CD276, CD74, CD81, CD9, CDC14B, CDC26, CDH2, CDK5R1, CDO1, CDV3, CEACAM19, CENATAC, CENPB, CEP250, CEP295, CEP57L1, CEP97, CERT1, CETN3, CGA, CHAC2, CHAF1A, CHD2, CHD8, CHST12, CIMAP1B, CKLF, CKMT1A, CKMT1B, CLDN1, CLDN10, CLDN12, CLDN7, CLGN, CLIC4, CLPTM1L, CMC1, CMPK2, CNFN, CNN3, CNNM2, CNNM4, CNTLN, COCH, COG3, COL3A1, COMMD10, COMMD3, COQ5, COX6A2, CPEB3, CPEB4, CPT2, CREBBP, CREBRF, CRH, CRIP1, CRP, CRY2, CSNK1E, CSNK1G2, CSNK2A2, CSTF2T, CSTF3, CTSB, CTSK, CTSS, CXCL1, CXCL2, CXCL8, CXorf38, CYBC1, CYLD, CYP20A1, CYP46A1, DCAF1, DCAF5, DCUN1D3, DDR2, DEDD2, DEFB1, DENND1A, DENND2D, DENND5B, DGCR8, DGKH, DHFR2, DHODH, DHX32, DHX57, DHX9, DIMT1, DIPK1B, DIS3, DLG3, DLG5, DMWD, DNAH7, DNAJA4, DNAJC12, DNAJC27, DNHD1, DOK1, DOP1A, DPH2, DSTYK, DUOX1, DUS1L, DUSP8, DVL1, DYNC1H1, DYNC1I1, DYNC1I2, DYRK1A, ECI1, ECPAS, EEF1A2, EEF1AKMT1, EEF1G, EEF2KMT, EFCAB11, EFCC1, EIF2B3, EIF2D, EIF3B, ELAPOR1, ELF4, EMG1, EML5, ENOX2, ENTR1, EP300, ERCC6, ERCC6L2, ERGIC2, ERVK3-1, ETS2, ETV7, EVA1A, EVA1B, EXOSC3, FABP5, FAM168B, FAM171A2, FAM171B, FAM184B, FAM222A, FAM229A, FAM3B, FAM76B, FARSA, FASN, FASTKD5, FBRS, FBRSL1, FBXO11, FBXO32, FBXO33, FEM1C, FEN1, FGF7, FGL1, FHIP2A, FLYWCH1, FNDC5, FOXJ3, FOXK2, FPGT, FRS2, FRY, FUOM, G0S2, GAP43, GATB, GATM, GCDH, GCLC, GCNA, GCNT2, GEMIN6, GEMIN7, GEMIN8, GGACT, GID4, GIN1, GIT1, GLIPR2, GLMN, GLUL, GMPPA, GNA11, GNA12, GNA13, GNAS, GNG11, GNG5, GOLGA6L4, GOLGA7B, GOLGB1, GPATCH4, GPM6B, GPN3, GPR146, GPRIN3, GREM1, GRIK5, GRK2, GRWD1, GSK3A, GSTA1, GSTM4, GTF2H2, GTF3C1, GTF3C4, H1-4, H4C16, HAUS6, HAUS7, HECA, HECTD1, HECTD4, HEMK1, HEMK2, HES1, HIBADH, HIC2, HIGD1A, HLA-B, HLA-DMA, HLA-F, HMGCR, HMGN4, HMGXB3, HNRNPA1L2, HOMEZ, HPF1, HS3ST3B1, HSPA13, HSPA4, HSPBP1, IAPP, ICE1, ID2, ID3, IER3, IFI30, IFI35, IFITM3, IFT25, IFT46, IFT74, IFTAP, IGFBP2, IL32, IL7, ILRUN, IMMP2L, INAFM2, INAVA, INF2, INO80C, INPP5F, INPPL1, INS, IPMK, IRF2, IRS1, ISL1, ITGB3BP, JAM3, JMY, JOSD1, JUN, JUND, KAT2B, KAT6A, KAT6B, KATNIP, KCMF1, KCND3, KCNK7, KCTD12, KCTD2, KDM2A, KDM3A, KGD4, KIAA0232, KIAA1217, KIAA1671, KIF1B, KISS1, KLF11, KLF16, KLF9, KLHL15, KLHL24, KLKB1, KMT2A, KMT2B, KRABD1, KRCC1, KRT7, LANCL2, LASP1NB, LATS1, LCN2, LEMD3, LGALS1, LGALS3, LGALS8, LGALSL, LGI3, LIN54, LIPG, LMTK2, LONRF2, LOXL4, LRATD1, LRP3, LRRC10B, LRRC2, LRRC8A, LSM12, LSM14B, LTBP3, LTBP4, LY6H, LYAR, LYPLAL1, LYRM7, LYZ, MAGOHB, MAP1A, MAP2K2, MAP2K6, MAP3K15, MAP3K2, MAP3K3, MAP4K5, MAPK8IP3, MAPKAPK2, MARCHF9, MARK4, MATCAP2, MBOAT4, MECR, MED11, MED13, MED13L, MED20, MEF2D, MEIS3, METAP1, METAP1D, METRN, METTL1, MEX3C, MFSD12, MGAT4B, MGAT4C, MGP, MGST1, MIA3, MIDEAS, MIDN, MINDY3, MITD1, MIX23, MKNK2, MLYCD, MMP24, MMP7, MNT, MON2, MPHOSPH6, MPRIP, MPST, MRC1, MRE11, MROH8, MRPL1, MRPL16, MRPL27, MRPL45, MRPL52, MRPL53, MRPS14, MRPS28, MRPS6, MSH6, MSL3, MSMB, MSRB1, MST1, MT-ATP6, MT-ATP8, MT-ND1, MT-ND5, MT1H, MT1M, MTDH, MTERF3, MTLN, MTRES1, MTX2, MUC1, MUS81, MXD4, MXRA7, MYCBP, MYD88, MYL9, MYO5A, MYSM1, MYT1, N4BP1, N4BP2, NAA30, NAGLU, NANP, NAPRT, NARS2, NASP, NDUFA7, NDUFAF1, NDUFB3, NDUFB5, NECAB2, NEDD4L, NEU3, NEURL3, NEUROD1, NFAT5, NFIB, NFS1, NFX1, NIPBL, NIT1, NKX6-1, NLGN1, NME2, NMI, NMT2, NOL12, NOP2, NPAS4, NPC1, NPEPL1, NPLOC4, NR1D2, NR2F6, NRCAM, NRIP1, NSD2, NSMCE1, NSMF, NUAK1, NUDT16, NUDT5, NUDT7, NUPR1, NXN, NXPE3, OAZ3, OGFOD1, OLFM4, OPN3, ORMDL2, OSBP, OSBP2, OSER1, OSGIN2, OTUD1, OTUD3, OXR1, PAGR1, PANK3, PANK4, PAXBP1, PCDH17, PCGF1, PCNT, PDCD11, PDCL3, PDE6D, PDGFRL, PDHB, PDLIM7, PEG10, PER1, PER3, PEX14, PEX3, PFKFB3, PHC1, PHC2, PHC3, PHF3, PHLPP1, PIGU, PIK3C2A, PIK3C3, PIK3IP1, PIK3R1, PIK3R3, PIKFYVE, PIN4, PJA2, PKD1, PKN1, PLCE1, PLCG2, PLCL2, PLD6, PLEKHA3, PLEKHH3, PLEKHM2, PLEKHM3, PLK2, PLK3, PLP2, PLPPR1, PLS3, PLSCR1, PLXNB2, PMEPA1, PMM2, PNMA6A, POLD4, POLE4, POLR1G, POLR2J2, POLR3K, POM121, POM121C, POPDC3, POU2F1, PPAN, PPIA, PPIC, PPP1R11, PPP1R12C, PPP1R14B, PPP1R15B, PPP2R3B, PPP4R4, PRDX3, PREP, PRKAB2, PRMT6, PROC, PROSER3, PRR36, PRSS22, PSD, PSMB10, PSMB8, PSMB9, PSMD7, PSME4, PSPC1, PTGFRN, PTGR1, PTPN11, PTPN20, PTPRK, PUDP, PUM3, PURB, PWWP2B, PYCR2, PYGB, RAB11FIP2, RAB11FIP5, RAB12, RAB21, RABEPK, RAMP1, RANBP10, RAPGEF1, RAPGEF2, RARRES2, RB1CC1, RBBP6, RBM12, RBM12B, RBM27, RBM33, RBP4, RBPMS, RBSN, RC3H2, REG1A, REG1B, REG3A, RELL1, RESF1, RETREG1, RETREG3, REV1, REXO1, RFX6, RGPD5, RGS2, RGS4, RHBDF2, RHBDL1, RHOBTB1, RICTOR, RILPL1, RIOK3, RIPK1, RIPPLY2, RLF, RLN2, RNASE1, RNF146, RNF213, RNF5, ROCK1, RPA2, RPE, RPH3AL, RPP21, RPP25L, RPS6KA1, RRP15, RRP36, RRP7A, RRP9, RSAD2, RSU1, S100A11, SACK1G, SAMD8, SAP130, SAP30, SAP30L, SARS2, SCAF8, SCAI, SCFD2, SCN1B, SCN9A, SDAD1, SDC4, SDHAF3, SDHC, SDHD, SDR39U1, SEC16A, SEC24A, SEC24D, SEC31B, SEC61A1, SEMA6A, SENP8, SERPING1, SERPINH1, SETD1A, SETD2, SETD7, SETX, SF3B1, SFSWAP, SGF29, SGK1, SH3GLB2, SHC2, SHPRH, SIDT2, SIK3, SKA2, SKAP2, SLAIN2, SLC15A4, SLC22A17, SLC25A16, SLC25A28, SLC25A36, SLC25A43, SLC2A3, SLC30A8, SLC35B2, SLC35B3, SLC35E4, SLC49A4, SLC66A2, SLC66A3, SLC6A17, SLC6A8, SLC71A1, SLC7A6, SLC9A7, SLIT1, SLK, SLPI, SLX4IP, SMAD1, SMAD4, SMG1, SMN2, SMUG1, SMURF1, SNAPC4, SNAPIN, SNCA, SNIP1, SNRK, SNX30, SNX7, SNX9, SOWAHC, SOX12, SOX4, SP110, SP140L, SPAG16, SPAG9, SPEN, SPINK1, SPIRE1, SPMIP1, SPOUT1, SPP1, SPRED3, SPTB, SPTBN4, SRGAP3, SRRM2, SRRT, SSBP2, SSH1, ST6GALNAC5, STARD10, STAT5A, STAT6, STK11, STOX2, STRN, STX7, SUCO, SUOX, SYNDIG1L, SYNE1, SYNGAP1, SYNJ1, SYNPO, TAB2, TADA2B, TAF1, TAF10, TAP1, TAP2, TAPT1, TAX1BP3, TBC1D15, TBC1D2B, TBC1D8B, TC2N, TCEAL6, TCIM, TCP11L2, TDRKH, TENT4B, TESK1, TET2, TFB1M, TFF3, TFPI, TFPI2, TGFBRAP1, THEMIS2, THOC6, TIMM23B, TIMM50, TINF2, TLK2, TMA16, TMCC2, TMEM120A, TMEM126B, TMEM132A, TMEM170B, TMEM186, TMEM218, TMEM243, TMEM256, TMEM267, TMEM268, TMEM69, TMF1, TMPRSS2, TNFAIP8, TNFRSF18, TNKS, TNKS2, TP53INP1, TP53INP2, TPK1, TPPP3, TPST2, TRIB2, TRIB3, TRIM23, TRIM9, TRMT1, TSPAN12, TSPAN15, TSPAN33, TSPO, TSPYL2, TUBD1, TXNRD1, TYMP, UBALD2, UBE2M, UBE2Q1, UBE2S, UBL7, UBN1, UBN2, UBXN7, UHMK1, ULK1, ULK2, UMAD1, UPF1, URM1, USF3, USP2, USP24, USP38, USP7, VAMP8, VEGFB, VPS37D, VPS39, VPS72, VSNL1, WAC, WASL, WBP1L, WDFY1, WDR26, WDR77, WEE1, WFIKKN1, WHAMM, WIPI2, WNT4, XPOT, XRCC4, XRN1, YBX3, YEATS2, YLPM1, YME1L1, YOD1, YPEL2, YTHDC2, YTHDF1, YY2, ZBED4, ZBTB1, ZBTB10, ZBTB21, ZBTB24, ZBTB43, ZC3H12C, ZCCHC14, ZCCHC2, ZDBF2, ZDHHC12, ZDHHC16, ZER1, ZFAND4, ZFP36, ZFP36L1, ZFPM1, ZFR, ZFTA, ZFYVE26, ZHX3, ZKSCAN2, ZNF107, ZNF160, ZNF197, ZNF26, ZNF292, ZNF316, ZNF326, ZNF354B, ZNF440, ZNF460, ZNF483, ZNF496, ZNF555, ZNF570, ZNF579, ZNF592, ZNF628, ZNF667, ZNF699, ZNF714, ZNF746, ZNF749, ZNF783, ZNF787, ZNF821, ZNF853, ZNF91, ZRANB1, ZXDB, ZYG11B

Column: NIHMS1772547-supplement-Table_S12.xlsx-beta_major-gene
Genes (692): ABHD11, ABHD17A, ABHD8, ACAA1, ACADVL, ACBD3, ACP2, ACP5, ACTR3, ACVR1, ADCYAP1, ADGRA1, ADH5, ADNP2, AGAP6, AGPAT2, AHSP, AK6, AKAP8L, AKIRIN2, AKR7A2, ALG2, ANKHD1, ANKRD16, ANKRD44, ANO6, ANTKMT, ANXA4, AP2B1, APOBEC2, APOD, AQP1, AQP3, ARHGAP21, ARHGDIB, ARPC1B, ARSJ, ARX, ASB9, ASCL1, ASCL2, ATAD3A, ATF5, ATL1, ATP2B4, ATP8B1, ATP9A, ATR, AURKC, AUTS2, AVEN, B2M, B3GAT2, B4GALT2, B4GAT1, BACE2, BAG3, BAIAP3, BCO2, BEND5, BICDL1, BIN1, BIRC2, BIRC3, BOD1L1, BRF2, BTN3A2, C11orf68, C12orf60, C19orf18, C1QBP, C1orf21, C2orf76, C3, CA11, CACYBP, CADM1, CALCA, CAMK1, CAMK2G, CAMK2N2, CAMKMT, CAPG, CARHSP1, CASP4, CASTOR2, CAV1, CBLB, CBX4, CCDC13, CCDC163, CCDC187, CCL2, CCN1, CCND3, CCNE1, CCS, CCSAP, CD40, CD44, CD74, CD81, CDC42EP1, CDH10, CDH22, CDK5RAP2, CDKN1C, CDO1, CETN3, CFAP65, CFD, CGA, CGN, CHADL, CHCHD7, CHST8, CIAO2A, CIMAP1B, CIROZ, CLDN3, CLDN4, CLDN7, CLTRN, CMTM8, CNFN, CNKSR3, CNMD, CNN3, CNNM2, COL9A2, COMTD1, COQ10A, COQ5, COQ8A, CORO7, CPNE8, CPT2, CRADD, CREBZF, CRELD2, CRIP1, CRLF3, CSGALNACT1, CSNK2A2, CST2, CST3, CSTF3, CTSB, CTSF, CTSH, CTSS, CTTNBP2NL, CXCL2, CXCL8, CYB5B, CYCS, CYP27A1, DALRD3, DAPK3, DDX10, DDX28, DDX60, DEFB1, DENND6B, DERL3, DHCR24, DHFR2, DHX37, DIPK1B, DKK3, DLG3, DLK1, DMRTA1, DMTN, DNAJB1, DNAJB2, DNAJC12, DPH7, DPP7, DRAM1, DSG2, DUOX1, DUSP6, ECI1, ECM1, ECRG4, EDN3, EEIG2, EGR1, EIF3B, ELF3, EMP2, ENPP2, EPSTI1, ERBB3, ERICH2, ERICH5, ESRRA, ETV1, ETV6, EVA1A, EZR, FABP5, FAM50A, FAP, FASTKD3, FBRSL1, FBXL14, FBXL22, FBXO32, FCF1, FEN1, FEV, FFAR4, FGG, FICD, FKRP, FN3K, FOXP2, FRAT1, FSTL1, FTCD, FXYD3, FXYD5, FXYD6-FXYD2, GALNT10, GATA6, GATD1, GHRL, GLRX, GLUL, GMNN, GNAI2, GNG5, GOLGA7B, GOLGB1, GPC6, GPM6B, GPSM1, GRAMD4, GRK2, GRWD1, GSN, GSTA1, GSTA2, GSTCD, GSTT2B, GTF2B, GTF2H2, GTF2H2C, GTF2H5, H2BC21, H6PD, HAGH, HCRT, HEBP1, HECW2, HELZ2, HERPUD1, HES1, HHATL, HIGD1A, HLA-B, HLA-DPB1, HLA-DRA, HLA-DRB1, HLA-E, HLA-F, HMBOX1, HMGB3, HSF2, HSP90AB1, HSPA1A, HSPA1B, HSPA6, HSPB6, HSPBP1, HUS1B, HYI, ICAM1, ID2, IFI6, IFIT1, IFITM3, IGSF10, IL18BP, IL32, INHBA, INS, INSR, INSYN1, INTS1, INTS5, IRAK1BP1, IRF1, IRF6, ISL1, ITGB8, JAKMIP1, JMY, JPT2, KCNF1, KCNJ6, KCNJ8, KCTD12, KGD4, KHDRBS3, KIAA0040, KISS1R, KLHL24, KLHL35, KLHL41, KNDC1, KRABD1, KREMEN1, KRT17, KRT19, KRT7, LBH, LCN2, LDAF1, LDHA, LDLRAD4, LGALS2, LMCD1, LMF1, LOXL4, LPP, LRRC24, LTBP3, LTC4S, LY6E, LYAR, LYZ, MACROD1, MAGI1, MAMLD1, MAOB, MAP3K15, MAPK7, MAPT, MAVS, MB, MBOAT4, MCU, MEIS3, MESP1, METTL18, MGAT4B, MGST1, MICU1, MISFA, MIX23, MKNK2, MLLT3, MMP14, MMP7, MPHOSPH6, MRC1, MRPS14, MRPS18A, MRPS34, MSH6, MSMB, MT-ND5, MT1H, MTCH1, MTDH, MTUS1, MUC1, MUC13, MVD, MXD4, MYC, MYD88, MYH10, MYL11, MYO10, MYOM2, MYSM1, NAGLU, NANS, NAT1, NDST2, NDUFA3, NDUFB1, NEFM, NFIB, NMI, NMNAT1, NMT2, NOA1, NOMO1, NPEPL1, NPNT, NR0B1, NR2F6, NR4A1, NR4A3, NRBF2, NRP1, NSG1, NSG2, NSMCE3, NT5DC2, NTNG2, NUCB2, OAZ3, OCLN, OLFM1, OLFM4, OPN3, OSER1, OTUD1, OXCT2, P3H1, P4HTM, PACSIN3, PALLD, PALM, PANX2, PARP4, PATL2, PAX6, PCDHB5, PCK1, PDE10A, PDGFRL, PDK4, PDLIM3, PDLIM4, PDLIM7, PDZK1IP1, PEG10, PEPD, PET100, PEX14, PEX6, PFKFB3, PGM2L1, PGRMC1, PHF23, PHLPP1, PIGS, PIK3IP1, PIM1, PIM3, PKN1, PLAAT4, PLAUR, PLCE1, PLCG2, PLD1, PLEKHA2, PLEKHH1, PLK2, PLS3, PLSCR1, PMEPA1, PNMA6A, POLE4, POLR3K, PON3, PPARGC1A, PPFIBP1, PPIC, PPIL6, PPM1G, PPP1R12C, PPP1R3B, PPP2R2B, PREX1, PRPH, PRRT1, PSKH1, PSMB8, PSMB9, PSMD2, PSME1, PUDP, PUS7L, PYCR1, PYY, R3HCC1, RAB20, RAB26, RAB27A, RAC3, RBM11, RBM33, RBM47, RBMX, RBP4, RCN1, REG3A, RETREG1, RFNG, RFX6, RGS11, RGS17, RGS4, RHBDL1, RHOC, RIN1, RNF113A, RNF144A, RNF146, RNF213, RNF5, RPP25, RPP25L, RPS29, RRAGA, RRP36, RSAD1, RSAD2, RSKR, RTN4RL2, RWDD2A, S100A10, S100A11, S100A16, SAMD1, SAMHD1, SAP30, SAT1, SCN1B, SCN2A, SCN3A, SDC4, SEL1L3, SELENOW, SEMA4B, SEPTIN9, SERPING1, SERTM1, SH3D19, SH3RF1, SH3TC1, SHB, SHC2, SHISAL2B, SIRAL1, SKAP2, SLC16A7, SLC22A17, SLC25A19, SLC25A28, SLC25A29, SLC30A1, SLC35B2, SLC40A1, SLC4A4, SLC7A14, SLC7A2, SLC9A9, SMARCB1, SMC4, SMCO4, SMIM8, SMOC1, SNRPG, SNTG1, SNX9, SOCS1, SOCS3, SOD2, SOD3, SP140L, SPATS2L, SPDL1, SPOCK1, SPP1, SPRED3, SPTBN4, SPTSSB, SQOR, SRD5A1, SSR4, ST6GALNAC5, STARD10, STAT1, STC2, STEEP1, STK11, SUSD4, SWSAP1, SYNC, SYTL1, TACC3, TADA2B, TAF13, TAP1, TAP2, TAPBP, TAPBPL, TAX1BP3, TBKBP1, TCEA3, TCEAL6, TCIM, TCTN2, TDRKH, TEAD4, TERF2IP, TESC, TFPI, TGFBR3L, TGM2, THBD, THEM6, TIGD5, TIMM29, TIMP4, TINCR, TKT, TM2D1, TM4SF1, TM4SF4, TMED6, TMEM151A, TMEM154, TMEM164, TMEM176A, TMEM176B, TMEM236, TMEM37, TMEM45B, TMEM59L, TMEM61, TMSB4X, TNFRSF19, TOMM40, TOR3A, TPD52L1, TPRG1L, TRIB2, TRIM47, TRIM9, TRMT13, TSPAN1, TSPAN13, TSPAN15, TSPAN8, TSPO, TTC9, TTYH3, TUBA1B, TUBB2B, TXNRD1, TYMP, TYW2, UBALD2, UBC, UBE2L6, UBE2M, UBE2S, UCHL1, UEVLD, VAMP8, VEGFB, VMP1, VPS37D, VSTM2A, VSTM2L, WDR4, WDR53, WDR89, WFIKKN1, WHRN, WIPI2, WSCD1, XKR4, YBX3, YEATS2, ZBTB24, ZC3H4, ZDHHC13, ZFAND2A, ZFP36, ZFP36L1, ZFPM1, ZNF219, ZNF48, ZNF510, ZNF573, ZNF746, ZNF749, ZNF805, ZNF879, ZNHIT2, ZSWIM6
